Paper: PMC9297641 (part 22 of 92)
Source: Rummagene, which extracts columns of genes from supplementary tables. Genes are given as human symbols even where the study used another organism, and not in the table's order.

Column: 12920_2022_1306_MOESM3_ESM.xlsx-GO_gene_sets_used_in_the_GSEA-Unnamed_58
Caption: Additional file 3. GO and KEGG gene sets used in the GSEA
Genes (2016): OIT3, ERF, ERBB3, ARX, GBA1, RSPRY1, PRKACA, TBX21, CXCL12, ANXA9, PCBP4, FASLG, CHTF18, DHX9, GRIA3, TBC1D7, ZDHHC4, RAD54B, LGR5, ACADVL, CD79B, CCT6A, HMGCL, TCF23, KCNH2, SH3BP1, BECN1, SMOC1, HRAS, VPS13B, RPP25, HOXA1, DBN1, NPEPPS, RPLP1, BRD4, TNNT2, MDK, ANK1, NFKBIA, CYB5R2, BLK, IL21, ZNF205, SYNE1, SLC6A9, ATF2, PIF1, PTTG1IP, TXN, MSN, TSEN54, BSCL2, BCR, OR4S1, ATP6V1C1, PEX26, PIP5KL1, ABCD2, PCSK6, PTPRZ1, RAB11B, SNX27, MYO5A, NDUFA13, COL6A3, GPAA1, FCER2, FZD6, APC, PLOD1, ARL3, MAPK13, NDUFS1, CPAP, GATA4, ITGAV, GNE, PARS2, MRPL50, EIF2AK4, TBL1XR1, CLASP1, OTUD3, HBA1, GATA2, NCOA1, NUP188, ENPP1, RNASE3, PRPF19, FLNA, SRC, SOCS1, XPA, STX19, CRB2, SCYL2, WNT3, PTPN22, GCC1, COL18A1, SLC9A2, MRPS7, PSMD4, SNX6, AGL, EIF4G1, CYFIP2, PIK3R4, ALMS1, CRIPT, MAP1B, NUP98, MIF, ADAM17, TRAPPC3, PSME1, GPD1L, DSCAM, TYSND1, GRK1, MRPS27, MRPS14, ATG5, HDAC2, PRKAA1, TAL1, NCF2, CYP2E1, HUWE1, CD3E, STEAP3, PPARG, MCTP2, SLIT2, INCENP, PPP2CB, PRKAR1A, PLCG2, HAVCR2, NFAM1, PPP2CA, AVPR1A, CALM1, CNR2, CDKL5, RAB8B, EFNA1, UTP20, ORM1, TICAM2, CLDN19, NFKB1, ARPC5L, IFT54, MCM2, MRPS21, MTM1, RUNDC1, SLC18A2, RBM25, SYNPO, PLS1, SPRED3, MDH2, HYAL3, INS, SCARB1, KCNK13, PRDX5, LZTS2, TRIM37, PRNP, SLC25A22, RARB, DDX3Y, ACOX2, LAMA3, CAT, OGDH, KCNS2, IL2RG, HIVEP2, JAM3, DTNA, TACC1, ATP8B1, RPS29, EXTL3, CHD7, LEMD3, FURIN, POMT1, PARD3, KIF23, PNKP, ANKRD11, PROK2, GRIA2, LIX1L, ZMPSTE24, CLCF1, RAB34, OBSL1, SMS, SOAT2, ADPRH, ALDH5A1, HAP1, SATB2, NLGN3, CYP1B1, PGM2L1, PTPN1, RARA, SULT1A1, GLB1, TRPM4, GFRA2, GBGT1, CAPZA1, FBXO7, KRT1, APOC2, ETS1, MAPK3, JAK1, JUND, TRMU, RNF113A, IARS2, NFASC, PRTFDC1, PLA2G3, SMARCAL1, MTRF1L, FLRT2, RGS2, LIMA1, ACTN4, PIGG, SLC17A7, HERC2, GATA1, NME2, IL7, SEMA6A, TULP3, FRAS1, SPIRE2, ANXA8, ATP6V1A, SPTB, MTMR2, CCL5, FANCC, ERCC2, CRTAM, IL10RB, BOK, PRKCI, GYG1, MAPT, SLC11A2, SMARCD2, TRIB2, LFNG, HMGB1, SULF1, TBK1, GTF2I, SUPT5H, COL7A1, SMAD4, XRCC6, SLC40A1, CYP26C1, CNGA3, LHX1, DUSP5, PKP2, PTCH2, MADD, IMPDH1, HIF1A, FANCM, LGMN, NKX3-1, RNF13, PARP10, PSMB2, SLC4A8, TEK, SARM1, AAMP, PKD1L1, SCNN1G, SMAD3, SNPH, PLCB3, EPHA1, IL23A, MAP3K4, HSPE1, PTPN18, KRT6A, DDB2, LEPR, HSPA2, AEBP1, RPL8, THBS1, WDR35, ITGB2, CAV1, ZNF335, GSN, PDE8B, ITGA3, STC1, LRRC8D, NOL3, SEMA7A, MCM5, ADA, PSMD1, GNRH1, TRIM34, VEGFA, FAM111A, COL6A2, PRX, SAMD14, DVL3, LAMP2, CNP, LY96, SLC9A4, EDAR, ERAL1, NRP1, SRY, AIFM1, CNOT1, RERE, PITPNA, F7, FGFRL1, MAPK15, DAPK3, EIF2AK2, AHI1, PEX6, PRKX, HYAL2, DERL3, TNFSF10, KLHL22, TBX3, ANXA1, SLC39A8, EHD4, NDUFB5, GOT1, TGFB1, ELAC1, PIGV, TRPS1, VWF, RIN2, CAPN3, OSGEP, ACSL1, KRTAP5-7, UBE2A, ECM1, ASH2L, NUP214, POU2AF1, VSIG4, PSMA7, RHOBTB2, FGF3, SERPINA9, BBS1, NPBWR2, TIMM10, KCNJ10, TLR2, DTX3L, CCT3, HAT1, HAO2, RAD54L, NUP107, MAPK8, MAP4, GREM1, FKBP14, GAA, HSPB7, IFI27, IL10, PHYH, RPL18A, MTA2, CPLX4, ST3GAL2, RDH5, EXOC4, FTH1, GOLGA4, MYL2, TACR3, SLC7A7, EGR2, PIN1, PCDHA4, RB1CC1, CSF1R, SYT15, CALB2, ANXA3, DDX6, NTRK1, IQCB1, PLA2G6, GTF2B, IL12RB1, NRG1, RPS28, MYH3, STX12, SLC5A2, WNK3, DYNLL1, OTX2, TSPAN7, PTRH1, SESN2, AHDC1, KCNK4, ECHS1, KRTAP21-1, DYNLL2, ATP6V1H, MASTL, NPHP4, GSK3A, ATXN2, HBQ1, CDK10, OR7A17, PIK3R5, PINK1, WNK1, HLA-DRA, DDX5, ATP13A2, ITGA4, NPPC, MSH3, MYH6, GLI1, COXFA4, CTBP1, GNAS, TNF, RBPJ, SLCO2A1, IGFBP7, LAMA1, CHRNA10, SNRPN, TXNRD2, DAPK1, ERCC4, PEX16, CNOT8, DYNC1H1, ECE1, ARPC1B, PIK3C2B, STIL, ALK, FZD9, WNT10A, PRKACB, NBR1, SUMO1, NUP210, ATR, FZD1, VPS54, HSD11B1, IL2RA, SCN1B, COL22A1, AFF4, GSK3B, SPTAN1, XK, KRTAP13-4, UBE2T, CCDC8, PDK1, NSL1, DAB2, RNF8, DNAJC11, SLC25A24, SLC1A4, ASTL, RPS23, NR1D1, FGFR3, BNIP3L, UBA52, PDK4, SON, BMPR1A, ANK3, KCNN3, ADRA1D, UMOD, STOM, NCF1, CREBBP, PSEN2, S100A10, XYLT2, PAK2, OBSCN, NARS2, MYO1A, CASK, KCNJ5, CD34, GLUL, RAB9A, ARF4, EPHB1, ATIC, COTL1, TMEM9, TNFSF4, SLC13A5, MUSK, EIF5A, FABP4, SEC61A2, FOXP3, SENP6, CREB3L1, ARL2BP, COX6B1, CYCS, RELN, FERRY3, WDFY3, IL1B, IL12A, C1QC, CAMK2D, B3GALNT2, CA2, NDST1, SAMHD1, GCG, IKBKB, DKK1, CCL23, GFRA4, SIRT6, UBR2, CCR1, DNAJC3, PPP1R10, INVS, PDE7A, TOR1A, DLST, HTR2C, CASP8, CRYBA2, IER3IP1, MAP2, SESN1, CD40, HSP90AB1, UPF3B, TRPM2, PPARD, ARHGEF5, DISC1, ZYX, IRF6, PLEKHH2, TACSTD2, RHBDD2, GSTZ1, DNM2, PDXK, KIF1B, HSPD1, ACLY, CLIC2, PDXP, SMAD7, POLR3GL, ADRB3, DHDDS, FXN, STK3, KLF4, GPC3, DLD, GATA3, RECQL5, BBS2, ERBB4, PBX1, EPGN, FUCA1, RYBP, HLA-DRB3, HGS, DRD3, NDUFA1, NOTCH2, MAFB, SNX10, OTUB1, COL5A1, RNASEL, RAC1, CACNA1A, SH3BP2, PSMB8, LIMK1, POLE4, PIPOX, SDHC, ZBTB7A, CYLD, LRP6, NAGLU, D2HGDH, CRTC2, RANBP3, PSMD12, KIT, PNPT1, KMO, RGS17, FYN, DAPK2, RIT1, CABP2, SLC16A3, ARG1, FZD5, PIP5K1C, SPINT1, PDE6G, POU4F1, CAMK2B, ERBB2, STX7, SETBP1, RPGR, FCGR2A, ATP6V1E1, LETM1, TYROBP, DPM2, METTL3, RPL23A, GLRA1, NCF4, RALB, AP2B1, NEFH, TSC2, P2RX4, SLC19A1, TTLL9, YIPF1, ABCB7, MAPRE3, LSM4, CYP4F3, TIMELESS, USP9X, RNF168, AZU1, ALKBH1, DEFB104A, PDE2A, ALAS2, FOXE3, ZNF304, CTNNBIP1, SHOC2, BMAL1, IRF5, CASP2, PPP1R14D, ICA1, LEP, TK2, DGCR8, SIGLEC10, MYOD1, MED12, JAK2, DOCK8, IFT80, RNASE6, TPCN2, CPS1, CDC5L, RYK, SPOP, ARID1A, CNOT6L, SIN3A, TRIM44, CHAT, VAX2, OR4D11, SUPT6H, RRS1, DDIT4, DSP, COL11A2, NUP37, SOX18, NGLY1, FANCG, SNW1, RNASEH1, NRAS, SLC26A6, SCAP, POLG2, LPL, IDE, PPP1R15B, RTN4RL1, XRCC2, HDAC3, CLEC7A, TRAIP, RPL5, TFR2, CNOT7, CPNE1, NR1H4, DNMT3B, GNGT2, SNAP29, ABLIM3, TMEM102, EGFR, GABRA5, NGFR, TXNDC12, FIP1L1, PLAGL1, SLC2A1, LAMP1, CRYL1, APOA1, PHIP, WRN, KIFAP3, ADAT1, IL15, FOXC1, FOXK2, POLR2H, CSTF3, RBM4, PCBD1, LGALS9, LPIN2, ATP1B1, MUC20, MAF, NTRK3, NDUFB11, DCHS1, DNMT3A, UTRN, TAF11, CDC6, WDR19, PLEKHA1, PDHB, APOM, VCP, FCN1, PTN, EVC, SLC25A4, MRPL51, CDH2, LMOD1, MPV17, GTF2F1, STAR, ALLC, KLC2, BRMS1L, KIF13B, HPX, GAS1, CDKN1C, PECAM1, SIL1, RAP2C, MARCO, IL7R, MPPE1, ZFYVE27, PIK3CA, TBP, FGF2, BARD1, LY6E, SH3GL2, SGCA, IL18BP, OMG, ZNF675, PSMD7, CYP2R1, LATS2, EMD, BIN3, SPRY4, INHBB, MAFA, ATP6V0A2, PLAU, CDC42EP4, IFT52, GAPVD1, OAS3, NHERF1, MTX2, PAK1, NPR2, PPBP, GCLC, FES, FIBP, WARS2, XBP1, UNG, FAP, TNFRSF1A, PPP2R5B, APCS, FLI1, MORC3, ERCC1, FGR, MAD2L1, SLC25A1, KEL, CRNN, MMAA, ODC1, PLEK, CNOT3, RAB5A, ALG13, CAV2, ECH1, FOXP1, CUL7, SLC10A3, CSNK1E, IRAK1, RMI1, PPM1D, EDN2, SMAD2, PICALM, HCRT, PDGFRA, PSMD13, CARHSP1, MRPL20, TXNDC2, SMARCA4, AACS, KCNJ2, LMX1B, TUBB3, B3GALT6, MCEE, DNAI1, BCL2, MOCOS, RPL32, GNPTAB, NUDT2, HOXB4, HLA-DPA1, EHD3, TRIP11, MAN2B1, RAC2, LDLRAP1, RPS4X, SYK, SH3RF2, SS18L1, DMPK, CDC14C, HTN3, PSAP, SLC35B2, VAMP8, IL16, FOLR1, SORL1, TRAPPC6A, ZBTB7B, MAP3K7, PRKAG3, PNPLA8, REST, JUP, NPM1, SPTBN1, TBX18, TRPV5, TCF4, IL4, SRP54, MKS1, PLAA, STAG2, OR1L4, NLRP3, MRAP, ACTL6A, CEACAM1, UBE2U, DNAJB14, AGTPBP1, EVC2, LST1, DYRK1A, SCARB2, CPNE7, RPS15A, SNIP1, RPA2, NUP153, HLA-DRB1, SLC22A17, HMGA2, SDHA, WNT1, PTAFR, KCTD11, NOS3, SYT17, AVP, DMD, TRAF7, PROC, CDC42, TRIM5, IL27RA, C4A, TGFBR1, GUCA1A, PLEKHG4, ENPP3, FLNB, ERCC8, JAZF1, LGALS3, FBXL3, NPPA, GDI1, IVD, SLC39A10, CAMK2G, PHC1, FABP5, PMAIP1, GPX4, MECP2, MYD88, SEMA3E, ZDHHC16, AKT2, G0S2, TBL2, PDGFRL, NOG, LSS, MTX3, PDGFB, SDHD, NTNG1, HK1, FCGR2B, RRAS2, EHMT1, PHKA2, TAF1, MRPS35, PLSCR1, MTBP, RGN, FLCN, GMNN, ELOVL1, GAS2L2, PEX5L, NDFIP2, CDH26, DNAJB13, PTPRC, SLC30A10, TUBG1, MAK, USP27X, PER2, KISS1R, AIRE, ABCA2, ALOX15, MLLT3, ZFYVE26, USP9Y, ZNF148, RIPK2, SMPD1, PSMC2, NUCB2, PLVAP, PRKCZ, INSR, DPP4, THUMPD1, PITX2, SH3TC2, ITPR2, MYADM, TUBB, SMARCD1, PSMB5, CHN1, H6PD, RFNG, TNFSF12, PEX1, ADAM23, SLC6A8, BIN1, CORO1C, UQCRFS1, EGF, CNTNAP2, MSH5, RAB37, LMNA, MBD2, SLITRK4, PTGER3, BTNL9, PTRH2, SLC39A9, ALOX5, KIR2DL4, HCFC1, HEMK2, VIP, TRAPPC1, ITGB3BP, SPPL3, AQP3, GCHFR, CD36, OVOL2, TLR4, GGCX, HECTD3, UCK1, DHCR7, TGFBR2, IFT81, FANCL, PAPSS2, HIRA, SLC8A1, NUCLEOLIN, MEF2C, SARS2, EZH2, DDB1, AFP, NLRP1, GABRA4, ELOVL2, CALCA, TRIM62, TMEM98, HEY1, ASRGL1, HLA-E, STK11, SOS2, USP8, CPNE3, MLLT10, BAX, NEDD4L, VPS37D, CNKSR3, ADRA2C, UVRAG, SPHK2, EMP2, RAB12, YWHAZ, ALKBH8, MYH11, RORC, CRKL, PSMA2, HLA-G, PTPN2, SMAD5, BCS1L, SLC39A4, SLC6A4, PARN, TGFB3, FGF23, ADD2, TNFRSF21, DNAJB2, IGFBP5, POLR2L, RIPK1, SCNN1A, RHOA, MRPL53, PKD1, NDUFA7, POU3F4, PLEKHA3, NQO2, MRAS, NUPR1, PHGDH, TRPV2, POLA1, SLC9A7, PLD2, HTRA1, SPARC, TSC1, SFXN4, GJB3, KCTD17, MNAT1, TFAP4, DHX34, DDX21, BCL10, PLK3, ALKBH5, NDUFV1, CRTC1, ARHGEF7, RBM15B, NODAL, PLA2G2D, CLCN7, POLG, CARD9, PHF20L1, KCNAB3, COX7A2, WNT10B, NCK1, HSPG2, TBC1D5, RPL35, MYF6, COG4, ALG3, BLM, MASP1, KLRK1, COL1A1, OR51F1, UFM1, UGT2B17, BRCA2, TESC, DDX54, DHCR24, SREBF2, ATN1, FOXF1, CPEB4, FOXH1, PDE6H, EGFL7, ZNRF1, SLC25A12, CD14, PF4, CSTF1, TMEM67, NTRK2, EPHA4, DOCK1, QTRT1, MPO, NSUN6, RTN2, ELOF1, CCL3, CENPH, MYO7A, MYOM3, ANAPC1, KPNB1, MTMR4, SYP, CLTCL1, CEBPA, UBE2D3, GATA5, CYP51A1, ALAS1, MFAP5, GABRD, FBXO31, ALCAM, HHIP, RAB18, ANLN, STX2, STXBP1, OTUD6B, DHODH, MESP2, MYH9, MBTPS2, TRNT1, NCOR1, PREX1, MRPS26, ANKRD27, FAS, ZNF438, GFI1B, SIX3, IL27, GALC, GPD2, TGM2, MN1, DCLRE1A, HEPACAM, SLC27A1, SIRT2, CCR2, PLA2G4A, TIE1, UCN, HSPA6, SIPA1, PIK3R1, PDE3A, ITGB5, BRAF, FAHD1, CPLX1, LRRC32, FBLN5, E2F1, PSMD11, VAMP1, SACS, OAZ1, PYCR1, PAX1, NEU1, NEXN, CANT1, BRSK2, DHFR, TFAP2A, HIPK2, PHF6, KIF5B, GPSM2, LARS2, GSTA5, GRIN2A, ILF2, P2RX2, PLCD1, AUTS2, SLC24A3, AXIN1, PKIA, ACSL3, CTSL, POMGNT1, BMP2, PIM1, RET, FUT4, PTPRN2, HLCS, DNAH1, MYO9A, AP1B1, TGFA, CFTR, ARID1B, DFFB, ARHGEF6, FBN1, SLC35C1, HEY2, LRRC14, EBP, CD3G, DAG1, CSNK2B, MTNR1B, FER, CDC7, TXNL4A, TFG, TRIO, NUP62, DKC1, MITF, MPP7, BBS7, CD177, TPCN1, AGXT, SCRIB, APEX1, HBEGF, HAGH, RAB11A, TRPV4, CKAP5, ABCB9, OTUD4, CDH23, AGRN, CYP2S1, RDX, NOX4, CABP4, HGF, DDX11, PABPC4, DNASE1L3, P2RX1, THOC1, BCL6, SKIC8, AGER, PSMD10, P4HA3, STAT3, ABCA1, ALB, SOS1, YY1, USP14, NFE2L2, PRLR, CROT, SOX10, ATP6AP2, DNAL1, LRP1, ASNS, APOBEC3C, NXF2, CCNB1, GPBAR1, MAPKAPK5, KCNJ8, MGST1, RAD51, COX7B, HOXA5, DAXX, CALR, PPP1R3E, KRT17, NPTN, SKIC2, ICAM1, CCL4, CSNK2A2, PYGL, KLHL9, SKI, CKS1B, ESAM, MCCC2, RUVBL1, PDE4D, IRF4, GP1BB, HMOX1, PFKFB3, SLC45A1, MYLK, CASP1, CTNNA2, TPR, PHB1, ERGIC2, CLCNKB, SLC24A2, PDGFA, NEK9, MAS1, FTO, CASP6, FBXW5, LRRK2, NDUFA9, GPR101, SLC35A2, ADAR, FOXQ1, RAD51C, ALOX15B, PRKCD, FGF21, GFPT1, GNAL, HPRT1, FRMD4A, CDH1, MIA3, ZC3HAV1, CCDC22, CD274, GTF2H5, CUL3, SLC6A1, PTEN, ABCB4, GFM2, GPR35, PAWR, ALG9, FZD2, DONSON, SRI, FBP1, SHH, NF1, OR2A14, STAT1, CSPG4, AHCY, TGIF1, MDM2, PRMT7, FBXW7, BAD, HLA-DQB2, OFD1, THBS4, SFPQ, LIPT1, ZIC2, ROCK1, ATP6V1B2, TMT1A, TTF2, TARDBP, NEK1, GHSR, MST1, PPFIA3, DRC4, CRABP2, EDA, GFPT2, PTPN14, ADSL, PHF5A, NBN, GFI1, SLC2A8, KIF3C, FBLN1, PDPK1, SIAH2, GDF3, ATP7A, IGF1, CLN8, TRIP13, IFNG, CLSTN1, TRIM11, SIRT1, SCYL1, DDX3X, CHRNE, UNC13A, ANKRD28, CFH, IGF1R, ERCC6, ADHFE1, KIFC3, PRDX1, RPL11, COL1A2, CSNK2A1, SLC10A7, SLC9A1, CLPP, FGA, MYOC, P4HB, PLOD3, ADIPOR1, DVL1, PRKDC, MUC5AC, PSAT1, NDUFV3, RPL41, PTK2B, RAF1, PIGN, LIG4, SMAD1, DLG4, VAV1, PLCB4, WNT6, SPHK1, RAD18, DRG1, VAC14, GALNT4, RPA3, RPL26, ABCG5, CEP152, FXYD3, GAN, PCYT2, PTPRJ, TCOF1, CTSK, SETDB2, SLC2A4, GPX1, TMEM107, TNFSF15, CCNL2, KCNAB1, KPNA1, TBC1D10C, GABRA2, TUG1, CASP10, CTLA4, ZNF281, PDC, COL2A1, ARRB2, YTHDC2, CYFIP1, F11R, SUPT4H1, PIGL, TRIM21, AIF1, POLK, TMPRSS3, TAF6, MSH6, REEP6, ROPN1L, PRKCH, IDH2, NPHP3, ITGA6, EVL, BRF1, BIRC2, GSTP1, MMP2, CLCNKA, EP300, CHST3, TRAF3IP2, LAMA2, FABP1, BMPR2, PPM1A, HESX1, AURKA, PEF1, WT1, SRGAP2, NPC1, HOXD13, NR2E1, MRPS15, MEN1, CYP27A1, PACS2, HEATR1, PRR7, MGAT5, PSMB10, HEXA, GBX2, SNX25, RCC2, F13A1, G6PC1, UBQLN2, LRP8, ITK, ATP6V0E1, GK, GGPS1, SASH1, DUSP3, PTK2, HADHB, ACVR1B, SPOCK2, TIAM1, JAK3, BAK1, TYMS, VPS36, FNTA, DIRAS3, HS6ST1, ARNT, CYBB, PFDN5, CRH, RUSC2, PERP, ACTB, DBNL, RAB8A, PUS3, IKBKG, NEUROD2, PAFAH1B1, HIP1, EPHB2, GMPR2, GRPEL2, CACNG8, KIAA0753, ATP2A3, GPT2, ST3GAL1, CITED2, ATP2B3, ROCK2, CSF2RB, COX10, AQP10, DYNC1I2, PLEKHA4, RYR1, TNFSF14, RYR2, CYB5A, ALOX12, RBBP8, GCC2, SLC25A13, SEMA3G, GRIK2, IL6, POLR2D, PCM1, CLTC, NAP1L5, SCNN1B, PEX19, CUBN, PDK3, DHTKD1, CENPE, RPN1, RAET1L, NADSYN1, HINT1, HSF1, PMS1, PTGS2, POLR2J, TFRC, LMNB2, VIL1, NID1, DNAJB11, SDK2, MEFV, SMC3, FLT4, PPFIA4, DGAT2, ASH1L, HLA-DMA, FAM107A, HCCS, DGKQ, DRD4, NUF2, INPPL1, ZDHHC2, NUP43, FLAD1, HAAO, KIFC1, RANGAP1, PLEKHM1, ID2, AP2A2, GPR15LG, PIK3CG, KLHL24, SSH1, TSPAN15, SIM1, MLH3, PURA, P2RY11, TREX1, SIRT3, RUNX2, YWHAE, APOL1, SMARCA2, ACACB, IFT57, SLC25A10, POR, DARS2, ACR, MID1IP1, DYSF, U2AF1L4, TSPAN12, SCN9A, WDR5B, SULF2, DLG3, SNCA, DKK3, TRIAP1, HDAC1, CD300A, COL13A1, AURKAIP1, UPF2, PEX13, ASF1B, ABHD6, GZMB, CNIH4, BST1, ATP11B, MSX2, SP1, AKR1C3, TSG101, ZSWIM6, RBM38, PNPLA1, NOTCH1, DEAF1, ENO1, SSTR3, ADORA2A, AQP1, GBP1, FXYD2, NCOR2, SNAP25, DPP9, KIAA0319, NRCAM, DET1, CXCR4, SLC19A2, SPRED1, ENPP2, GCKR, RRAGC, COQ2, RASIP1, PRMT1, NIPBL, RAB13, GFRA1, IRS1, GPR37, RFC2, MYH7, SPTBN2, NCSTN, C19orf12, STRC, APAF1, ASPH, PARP1, SLC3A1, GUCA1B, RNF152, INPP1, RPL38, ADRA2B, PDE6A, ACTG1, CLEC4A, GRIK5, RUNX1, FCER1G, NAGS, HBP1, KCNQ3, F2R, EGR3, COL10A1, OLFML2A, TMEM126B, PTPN6, RAPSN, SMG6, KCNMB4, IQSEC2, RANBP2, CCL2, PICK1, CACNA1D, BRCA1, RBL2, POLR2C, FRZB, CD47, AFAP1L2, FXR2, GUSB, MSH2, IGFBP2, TLR3, ALDH18A1, ANG, MAP3K1, HTRA2, CYP4A11, IRF3, CLDN1, AKT1, CAV3, CARD8, TSEN2, CHMP2B, SAA1, CNTN4, BMP7, ZNF513, ABCC6, PLK1, TBXAS1, PLAUR, EXOSC3, DERA, KCNA1, PPARA, MAP2K1, RPS26, TRERF1, TNFRSF1B, FBXL17, WNT16, WAS, MDFIC, DUSP26, CX3CR1, VPS13A, AMOTL1, TPX2, PTPRS, EXT1, NFIA, DGAT1, SHMT2, STX17, MKKS, VGF, PDCD4, IRS2, KRAS, PTPN12, PRF1, PAX8, PSMD9, ZC3H8, INPP5E, SLC22A13, DYNC2LI1, STAT2, ITSN2, FHL2, EFHD1, ACAD9, SNX14, EIF4E, IFNA21, POLL, PDE4B, GPR55, ATRX, GYS1, SYT7, CDH20, RARG, SLITRK3, ATM, WWC1, ASXL1, PML, GPRASP3, SRM, MEGF8, ARHGEF2, PYCARD, IDH1, RFX5, TMBIM1, CNOT10, SFTPD, MAP2K2, SLC12A2, LAMP3, CCND2, EXOSC2, SMARCB1, ASAH2, CAPN2, DNM3, SLC29A2, MYBPC3, HNF4A, PTPN11, ZBTB1, TCF20, LAMB2, SYF2, NF2, PLA2G7, SERPINE1, NSD1, ELN, EDN1, ATXN1, CDC16, NDE1, TTLL12, ENPP7, B3GALT4, EPHX2, CACNG4, SPTA1, LIPE, ING1, IL1RAP, FOS, PSMA4, NR6A1, GDNF, USP13, SPAG1, NEK8, SPAG4, MMP9

Column: 12920_2022_1306_MOESM3_ESM.xlsx-GO_gene_sets_used_in_the_GSEA-Unnamed_59
Caption: Additional file 3. GO and KEGG gene sets used in the GSEA
Genes (2024): MDH1, FBLN5, SYT7, MTA2, NDN, BACH2, SLC6A4, CDH23, PTK2, POMT2, IL6R, OPA1, PSMD13, TIMM8A, CHSY1, RPS6KA3, SIN3A, CYP26C1, DVL1, RPL19, RYR3, CSTB, COX5A, SYK, DVL2, NF1, GDF5, ACACA, PPP1R14B, SMOC1, CEP290, ITGB7, BAG3, MMP26, NDUFA7, ATF5, MTO1, HOXA2, GAS6, ADSL, GDNF, TPR, ACIN1, PEX10, S100Z, GRIN2A, PPM1E, KLRC1, PINK1, KIT, SON, TNPO3, RNF126, WDR35, NECAP2, ACSL4, MAPK8IP2, RNF125, DTNBP1, SCO2, VPS13A, HIP1, GNL3L, OFD1, STX7, EGFR, PIN1, XYLT2, GRIN1, MFN2, DHX36, RET, CNOT8, GPAA1, AEBP1, UBE2B, IQCB1, F12, OBSCN, CYP4F12, SOS2, GPAM, EPB41, IMPG2, BST1, CLCF1, CCL3, RAP2B, EVC2, PHKG2, CCDC8, GAS2L2, AMIGO2, CREBBP, FBXO2, BRCA1, SLC6A9, TREM2, KPNB1, ADRA1A, SORD, OR4C3, TSLIG3B, PRMT8, GNB4, PRKACG, SLC5A3, UVRAG, SETMAR, CEP63, SMARCAD1, LAMA3, HEXB, NCF4, TCOF1, SH2B1, MCL1, TNC, RPL39, SREBF1, MAP2K2, LMNA, TSC1, SLC26A2, SMARCA4, LRBA, IRAK1, SIAE, KCNJ9, PHLDB2, GLB1, AKT1, GABRB3, RNF13, TPH1, OBSL1, FES, FAM111A, RAD51C, KRAS, DAXX, DAZ3, MYOZ1, SEMA5A, LGALS9, RNASE6, SDHC, TRPV2, SLC30A10, TARBP2, AIFM1, CDCA4, ACTL6B, ARL5A, ANAPC1, PTK2B, GATAD1, ITGA2, EZH2, EDNRB, GPR101, TAF7, DHX37, SLC10A2, PEX13, SIRT1, NOX4, RNF168, IDH2, CNOT12, SLC8A3, F7, LAIR1, XRCC6, MBD4, SLC7A9, TTC7A, ELP3, CRMP1, SLC37A1, IFNG, PHGDH, FBLN2, ESR1, DDC, BNIP3, FADD, PSMD11, PLA2G3, SRC, PPIA, CTSK, OTOF, APOA1, BDNF, SEMA3E, PCDH17, AGA, ERBB2, GLRA1, ABHD5, TXNL4A, XRCC4, PSD4, EPHX2, CACNA2D3, IFT172, TRAPPC4, FBL, F9, DYRK1A, BECN1, MAN1B1, ETV5, GPC4, RAB11A, PLAA, AQP9, LMNB2, TWIST1, NDUFA13, POLA1, ACTL6A, SIX3, ST14, INPP4A, SLC6A1, PDSS2, SHH, RNF185, PRDM5, YWHAB, SPINK2, NSUN2, PHB1, ALAD, MYOC, DAG1, SUMO3, ENPP1, LTC4S, TCF4, HLA-DMB, IL12RB1, SRY, RPIA, CCNA2, MARK2, XRN2, PTPRS, SARS2, DNAJA1, RARG, CSF2RB, RAF1, SCRIB, CCND1, AIG1, MADD, MAN2B1, G6PC1, WNT10B, TRIP4, AGTRAP, DLG3, PTPDC1, NDUFV2, ZNF354A, PAK1, PSAP, FEZ1, REN, ATF6, SEMA4A, GPR65, CHD1, FANCA, GUCY2F, NKX1-1, EPB41L3, TBL2, SLC4A1, SOCS3, NEK2, TAF9, MPI, IRF5, SMARCA2, MAPK14, ARF6, ITPR3, SF3B3, MCM3, ODAD4, NR0B1, OTUD6A, DRD3, CD79B, DYRK3, FAM53A, REST, NVL, CIC, BAX, TNFSF4, HLA-DPB1, RPL9, DMPK, RARB, AGTR2, STAT5B, DGAT1, ABCA6, OR1D2, PGM1, PLAUR, PML, CENPE, FSCN3, ZFPM1, GABRD, LRIG2, TGFB3, FZD6, IL5, CDCA7, INPP5A, LIMS2, TRIB2, ADAR, ITGB1, SPRN, PALLD, VPS13B, GABRA6, PEX5, FTO, ALMS1, CHST3, GPM6A, SATB2, NPR2, SIRT6, EXOSC1, GTF3C1, ST3GAL4, RIMS4, SLC25A14, DCN, MAP2K6, SMCHD1, SYCP3, ATP7A, SNIP1, ADRB2, CYFIP2, SOS1, GPR27, STX18, SIRT4, CLIC3, NQO1, PURA, FYN, KCNMB1, RAC3, SCN3A, NDST1, CLEC5A, FGFR4, NDUFA8, LRRK2, RPS3, NDUFA12, RAB27A, POT1, CTLA4, FKBP5, TNIK, TOR1A, NXN, AP1G1, CFHR1, TUBB3, ATP6V0C, ITGA3, GNB5, GOSR1, ATF7IP, RAP1A, RBL2, CD74, SUDS3, INHBC, LGMN, MYO1A, EIF2AK4, GOLPH3, F5, CNP, PMPCA, STIM1, HOXA9, SDHD, PARP14, AAAS, IRAK4, HDAC11, NT5M, MUSTN1, ATP6V0A2, IGSF11, NKX2-3, ABCG1, OSM, SMARCB1, CLEC14A, MICB, WDR12, PEX11B, SYNE2, EFNB1, NUMA1, NDUFB6, NFE2L2, PPM1H, KCNK4, ISL1, ERGIC3, PTPN20, DNM2, NEB, HPS4, CLCN7, TMEM126B, TSPO, RASIP1, MYOCD, NCALD, SGCB, MLLT6, GSK3B, PEX7, CBL, MRPL55, SYT5, TMEM100, PHB2, ZNF485, MAP1A, CTNNB1, PARP4, CIDEB, CHRNA6, GATA1, PIGL, ETV2, PPP3CA, ZMYND10, WNT7A, KLHL22, BMP5, RAB23, PSMD5, DUSP21, SLC29A2, DEPDC5, SLC12A8, LTBP1, PEX14, SWAP70, OR9A2, CSF2RA, ARMC5, NFKBIB, GFPT1, FGF2, MUSK, AP2A1, SLC29A4, PDE1A, CRTC2, CD81, PYGB, IFT80, SCFD1, PSME4, FRAS1, GBA1, KCNQ1, NPM1, CBX5, GABARAPL1, B4GALT5, FLNA, RPL22, SMO, RFC2, VAV1, NF2, WDR77, MYH6, COL2A1, LAPTM5, JAM3, APOA2, GCNT1, PCK2, TSEN2, DGCR8, FKBP10, BAG5, EREG, KCNK12, GM2A, STK24, OTX2, BARD1, SPAST, CRY1, TARDBP, LIPF, TSEN54, GAS1, FANCD2, SYVN1, CLEC4G, IRS2, DEAF1, MRPL20, PTPRZ1, PFN1, FMO1, MYH9, PEA15, HTR3C, OGDH, BCR, PSEN2, ITGAM, FCGR3B, WNT6, YBX1, EYA4, FABP2, KIF3B, ACOX3, THBD, MCOLN3, WFDC3, HINT1, SSR4, CNOT4, ITK, HRAS, ATP8B4, RPL5, SLC39A10, IFITM1, BCL9L, KIF19, CTRB2, TTC12, PIK3R4, NEIL2, ABCA4, CTNNA1, EPS8, TNKS2, MCEE, DYNC2H1, TRIM32, CHEK2, SCARB2, C19orf12, HSPA1A, IQSEC2, RBM38, NTHL1, TSPYL1, STAG2, RAC1, LAMA1, KCNJ2, HLA-DRB4, CCDC22, PER1, GPX4, MUC1, RDH10, HS6ST1, SURF1, CCR7, DBNL, KCNJ8, SLCO4C1, PITX2, SLC9A1, PAK6, PFKFB4, RAB5B, HUWE1, DGKQ, FHL1, CCNB1, RDH11, SLC12A4, MAD1L1, GP1BB, PER2, RNF40, ABL1, EPOR, PMAIP1, SUCNR1, CUL4B, NEU1, NLRP3, RNF20, LEP, TINF2, DYNC1I2, MLKL, ENG, EMP2, QDPR, MYO9A, COASY, TAF13, FUCA1, P2RX1, TUBGCP2, VHL, TNKS, PIGN, GDF3, RPS14, HCK, CYP4F3, RND1, DKK3, SLC35A5, ZFP36, TGFBR1, MPV17, ALG9, CLDN1, POU4F1, PLXNB1, EIF4EBP3, ATM, FOXJ1, GFM1, KCNJ1, NUP133, GNA14, ITGB4, PLS1, LHX1, PTPRO, ABCB4, SLC2A1, DOCK1, WDR19, FZD7, NFKB1, EPM2AIP1, PPP1R3F, SLC9A3, STARD13, RICTOR, GATAD2B, TAT, MTRF1L, UGT8, NPHP4, AMOT, RPL31, PRSS3, PFDN1, PLK1, CSAD, PYCR2, LAMB2, P2RX2, GZMM, SCN1B, RAB1B, POLR2K, DALRD3, ERCC1, ABCA3, SLC39A8, ZC3H12A, CTNS, GCLM, IFT140, STAT3, HNF4A, CYB5R1, COL9A1, NARS2, RORA, NAB1, BLM, MYH3, MAP2K1, LMBR1L, YWHAH, BCORL1, PKD2L1, DYNC1H1, S100A9, HLA-DPA1, MAPT, CCL5, NOG, UPF3B, GTF2H5, RAB27B, POLR2D, PDP2, CALM1, DPP7, PLP1, LATS2, CALR, CADPS, SLC25A27, HMOX1, ELMO2, TSPAN6, USH1G, PTGER1, CCL25, HIP1R, CBR4, ABTB1, PYGO1, HK2, ELN, SLC7A5, VPS33B, IL12A, VAMP4, IL2RG, WDR73, FLI1, CAPN3, SERPINB9, NIPBL, FCHSD2, RPS6KB1, B4GALT7, SLC1A5, FGA, NSD1, MRPS11, RAB8B, GYS1, ABCG8, TFE3, MMRN2, DNM1L, COL23A1, GMNN, SH3GLB1, NUPR1, CASP7, MYO1C, ANGEL2, KRT18, TRPC5, ITGA5, SDHA, BRAF, METRN, FOXE3, SENP2, ATP2B4, CD86, GREM1, SLAMF8, IGF1, SNRPB, ENY2, HTR2A, PCM1, PKN1, ZMPSTE24, ALKBH4, ADD3, NME3, CAT, EMX2, ELK1, PRKCI, COG6, UHMK1, TESC, HBG2, ELAC2, IL1B, MCCC1, AZGP1, NEFL, TGFBR3, USP5, AHSG, KCNN4, TNFRSF1B, NFKB2, CAV3, AMPD3, GAMT, PRELID1, DPYSL3, AMACR, MAN2A1, EXOSC9, GABRE, IL18R1, ANLN, NNT, HELLS, SNX4, OSGEP, DHCR7, CLDN5, IPMK, CNOT6L, HCCS, ECT2, REXO4, RNASEL, NGLY1, PARP9, TF, WIPI1, ERCC4, IL18, MARVELD3, EPB41L1, ANXA9, PAPSS1, BIRC3, BAG4, PON2, FAT4, GART, BRPF3, SERPINB7, CD36, DHCR24, NFKBIL1, CA2, TGM1, SLC35A2, DHX9, AP4E1, AGXT, BCL2L1, PRLR, TCF20, VCP, CD320, TSG101, ODC1, TSPYL2, MAP3K7, KLRK1, LY6H, GNG2, COX6C, RAB6B, KIR2DL4, CYP1A1, ASL, CAMLG, AGPAT2, PBX1, RBM22, VANGL1, TFCP2L1, DIAPH1, HSPA6, HSPA8, TBX6, ITGB8, PATZ1, NNMT, SOX8, SH3GL1, CD2AP, SPAG1, RALA, IL10, CEP57, BRCA2, YTHDF2, CRTAM, NUP62, UCK2, SERPINA9, MYH10, NUCKS1, LCE5A, MLH3, SLC9A4, EDN1, KLHL9, MPO, INS, TIAM1, P2RY1, LETM1, TRAF3IP2, DNMT3A, DDX56, TRIO, ACACB, UBQLN2, ATR, SDCCAG8, PSMB3, SET, FOXF1, DYNC2LI1, SLC11A1, USP9X, ALOX12, NEUROG1, CEP76, RPS15A, KCNMB4, RAPSN, CLDN4, PAIP2, GRINA, CSPP1, ADM, PRKRA, RPL24, KCNK3, OR51F1, SPTBN2, LZTS2, FAM20B, FGFR3, TIPARP, CD44, FUT4, NOTCH2, CEP135, PPM1A, CKS2, POU2AF1, CCR2, OR1C1, PSMC3, PCDHA2, DISC1, CLASP2, CREB1, CLEC7A, CCND2, FZD5, AVPR1A, WNK1, BSND, POMGNT1, TXNRD2, CDC42EP4, GNAS, CD46, SHOC2, BMP7, RFC3, VAMP8, KCNMA1, CYP2C8, CYP7A1, OR2F2, BSCL2, SQSTM1, MVK, KLRC4, DES, NUP160, CDC20, CDKL5, RFWD3, TRADD, NUP88, APP, CCNY, DLAT, PAM, EVC, PPP4R2, PPP1R12A, DDX3Y, CHAT, ING2, TMEFF1, ATF4, NONO, TBCCD1, CD40, ATP6V1B2, UPF2, SLC3A1, BRSK2, EXOSC3, NRP1, KPNA2, COL18A1, FIS1, ITIH1, PTPN11, TMF1, GAD1, BBS7, GNAI1, IFI16, CTTN, CCBE1, NDFIP1, NDUFB8, ACTN2, IL3RA, UBB, SH3BP1, DNAL1, IL6, FOSB, TP53, CAV1, CUL1, RRS1, RUNDC1, ADAM17, RPS29, LHX4, NOTCH1, MAD2L1, KCNJ13, DSCAM, FOXP3, CASC3, INSR, ZDHHC1, CACNA1D, BOK, CD99, SULT1A2, SGSH, AGRN, EFEMP2, PSMD10, KCNS1, MKI67, MRPS26, SPHK2, LARP1, PNKP, HADHB, MECP2, ATXN1, NUP107, FLCN, CHRNE, KY, PPP2R3C, MYH11, NEDD4L, BLZF1, PDE5A, ACSL3, GTF2B, RPGRIP1, RAB8A, HPS5, TMEM14C, SMAD7, PIGW, MAX, WNT7B, CYBB, BCL2, SERPINH1, EFNA5, NEUROD2, IFT122, UBE2T, DVL3, CX3CR1, PPP1CA, NUP205, DHX33, PRKCZ, CDKN1C, DEFA1, MYO1G, LMX1B, HSPA1L, COX6B1, RAB3C, SLC7A7, CST3, TNNI3K, TRIB3, ZAP70, PLCH1, TSEN34, PPARG, RACGAP1, CASP2, EIF2B5, RAB14, PPP2R5D, RHOB, CLSTN3, TMEM70, CEACAM1, SLC39A14, PSMB1, LLGL2, EIF5A2, LYST, ITSN2, DNAH5, PTN, LMOD3, STK11, DAZ2, PIK3C3, NODAL, TNNT3, PLSCR1, IL7, ACVR2A, TERF1, PLCG1, CSNK2A2, CCDC47, SOD1, ADA, LDHA, RPL11, SSH3, MED12, CCL7, RBM8A, FZD2, TNFRSF12A, TNFRSF18, GFRA3, SMAD4, DDHD1, STXBP4, FKRP, TRIAP1, USP7, KLK1, INSIG1, HEY1, ALOX5, RB1CC1, TTBK2, ELOVL1, CNOT10, VCAM1, PUM2, PDE4D, NLGN1, NDUFAB1, FNBP1, CLCC1, HSP90AB1, CFLAR, POLR2G, ABAT, IMPDH2, RAB1A, MCC, GHRL, CAPZA2, PEX19, GTPBP4, LBR, LYZL1, PAX2, DDO, HDAC8, TLN1, MMP3, TPM2, PDGFC, FCGR2B, PPP1R2, SPAG6, WRNIP1, THUMPD3, ERCC2, FRMPD4, TPP1, DLL1, CABIN1, GATA4, MRPS18A, NFIX, CD274, RRAS2, EED, CD177, KDELR2, CPSF1, SLC22A5, RASA1, LAT, PHF2, PAF1, COMMD1, TIAM2, RPL34, HECW2, TUBG2, RHOQ, FOXRED2, KYNU, GTPBP2, TMEM106B, IFNGR1, HLA-DRA, RYR1, TMEM38B, BIN1, REV1, TIMM9, CLTCL1, BAD, CAMTA1, ANKRD27, ABCB7, HMGB1, WT1, NBN, DHODH, NDE1, GNRH1, RAD51, DLST, NAGA, ATRX, GPT, CHD1L, ATP8B1, STIL, C1QBP, PEX3, ZW10, SDCBP, DPH1, FLNB, STOM, PPIL2, MTBP, KRT3, CDS2, VPS28, TSC2, MAFB, NR2F6, DACT1, RBL1, DQX1, GLI1, SLC35B4, ATAD3A, CAMK2B, LPL, HDAC9, PDE6G, CLEC4C, HBB, MAD2L2, CYP4A11, EHHADH, NR4A2, UCP1, WNK3, SMARCAL1, GTPBP3, TMEM119, ARL2BP, BCL6, YTHDF3, PRRT1, TUBB2B, DNAH1, IFT54, OGG1, POR, MMP9, ITGB1BP1, SEC61A2, WNT1, POLG2, CRB1, ELL3, UCHL1, SRD5A1, CDT1, NOL3, GSS, CYP26B1, GABRA5, RAB11FIP3, ING4, MDH2, LRP1, PSMA3, PPP1R15B, CHRNA9, SUPT5H, STAG3, GLA, RPL26, ZNF335, STK39, MYCN, NR1H4, ABCA2, BTNL9, PTPRC, RARA, ITGA7, SLC25A5, P4HB, BTG2, FBXL3, DNAAF11, CLEC9A, IFT52, LARP7, SIX4, MGST2, HBZ, CYP2R1, SLC36A1, TNFSF15, NDUFB10, PFKFB2, NPPA, LRRFIP1, PPARD, MAGEL2, AKAP8L, PLOD1, HERC2, PIK3C2A, TBPL1, SMPD1, UBE3A, RAB11B, TMC8, RPL27, MATR3, GPRC5B, ATXN2, IL16, RHOA, RIF1, MKS1, AURKA, NEDD4, ERBB4, GLYATL2, PSMB6, SIM1, ALCAM, SMAD2, USP22, RNF6, SLC25A11, STXBP1, GPC3, PACS1, MN1, TMEM43, CLDN16, FTL, MYLK, FGD2, XRCC1, CRADD, EXO1, SPOP, AHI1, PPP2R5C, GNAI3, NFATC1, AGER, SLC35D1, ATP2A2, STAR, TGFB1, OTUD6B, SMAP1, IDI1, PCSK6, PRKACA, PROC, KCNK6, GLUL, PYGM, RAD23A, BMPR2, WDR1, INPP5E, ERCC6, FOXC2, AGL, SIRT7, CYP19A1, CELSR3, COL9A3, BAG1, MAPK1, TACR3, SLC38A2, C11orf65, S100A1, OR5L2, SPTAN1, DUSP1, THBS1, GSC, SPOCD1, ERN1, AP1S2, CALM2, AIF1, WBP2, TMCO1, ESPNL, HLA-DRB1, LRP6, ATP7B, ALG2, SERPINB2, SCN5A, ZDHHC17, MX1, CDC5L, MCM7, EP300, TAX1BP1, TRIM2, IGHMBP2, CCR6, RPL36A, PJA2, RPS28, GFM2, COL1A2, TRPV4, GUCA1B, ERRFI1, DDX6, IL1R1, TCIRG1, PTEN, FBXW11, DLG2, SMARCE1, TMEM14A, RAB3A, SV2C, CCT5, SCO1, MDM2, ALDH5A1, PSME1, HDAC3, GATA3, ZNF16, ANXA2, COCH, MYF5, FUT5, HSD17B13, PRKAR1A, HEY2, ELAVL1, CRAT, TIPE3, MTMR3, LATS1, LDB1, G6PD, EHD4, ZFYVE1, ADNP, HLA-G, NTRK2, PDK2, GNAQ, NCK2, PLN, NCOR1, RBM3, UNC119, RUNX3, EGF, TBX22, DNAJB13, METTL2B, TTL, KISS1R, F2RL1, PTCH2, ASXL1, IQGAP3, NHERF1, FAS, MEN1, RGL2, LNPEP, TIMP1, STT3B, FIGNL1, ADRA1B, XRCC2, ABCE1, HDAC2, COG4, GSTO1, EOMES, COL4A1, FOXK1, KLHL17, ABCA5, LPIN2, INPP5F, NDRG4, PPP2R1A, KIF5C, FANCC, SLC17A5, CIB1, PUS3, SNRPN, GSTM1, ANXA1, YY1, CFTR, CHST13, BID, GATM, TAP2, DPM1, PRNP, KRTAP5-11, ZFYVE27, SAR1B, TERF2IP, TRAPPC6B, POLR1C, ZC3H14, PTPN22, SLC6A18, DZIP1L, MPL, EHMT1, RTN4, INHBB, KIF1B, RUNX1, SYT11, DCHS1, STOML2, AVP, ACTN1, PNPO, NLE1, MBTPS2, STRC, GRN, PSEN1, TAX1BP3, ARX, NEK1, KCNJ10, NUP85, FBN1, ADAMTS15, PTPN14, NDUFB11, VPS72, LRRK1, ARID4A, ROCK1, SETDB2, HSCB, NFASC, FOXP1, HAS3, INPPL1, ATP6V1A, TRIM29, MLH1, HTN3, GLI3, DDX19A, GLP1R, CSNK1G2, UBE2S, UCN, KIF11, RPS4Y1, BCL11B, HIRA, SFRP2, GNAO1, CCL28, CITED2, TBX21, WDR26, VPS41, CRLF2, DPP9, FTSJ1, SULT1A3, STK3, TAF4, ETS1, SLC25A24, NCOR2, CREB3L1, CHMP7, PKD2, STK4, MAPK3, EHD2, TYRO3, TRIM67, AUTS2, CHST6, MAS1, AMN, JAK2, FREM2, PRDX1, ACSL5, F2R, IER3IP1, FBXL12, TRIM54, SPARC, GUSB, KCNN3, TNFRSF13B, TERT, TLR4, PSMC3IP, TSC22D4, MSN, FANCG, PTGS2, PLA2G6, CHMP6, GSPT1, TEK, ZNF513, HSF1, MRPS24, PSMC1, GAB2, FXN, MEGF10, PRKCD, FGF1, PDE8A, EGR2, PLEKHA7, NAGLU, GSN, AMFR, PSME2, NDUFS2, EMD, EIF2B2, ACTB, SYNPO2, DAB2, PPFIA1, PLXNA2, RPL15, EPS8L3, ALG11, TLR9, AMBP, B3GALT2, CALM3, ISCA1, P2RX5, GTF2E2, SNX14, FCER1G, CTSG, NPFF, COL6A1, DCTN1, CHD7, POLRMT, TRIM37, TBK1, TAF15, UCP2, AQR, SPG21, BAZ1B, MAPRE1, RIMS2, GOLPH3L, ADRA2A, CTSH, RPS6KC1, PRKCSH, KRTAP21-2, RASGRP1, AFF4, PCYT2, CHPF, NCF2, PDCD4, MRPL30, EGR1, BAMBI, ELOVL2, CTBP1, PRKAR1B, SIL1, VTI1A, SYNE1, SRI, KIF22, CRYBA2, IFIH1, SH2D1A, EPGN, CNKSR2, TMCC1, CXCL1, PDGFRB, PEX1, CTDP1, PICALM, COQ2, LAMP2, ANGEL1, AURKB, PDPK1, PKHD1, SLC6A6, P2RX7, BAK1, SLC26A6, SNCA, MACF1, VPS11, JUP, BIRC2, FGR, PSAT1, POU3F4, HSD11B1, LMCD1, AATF, DOCK8, FZD9, SLC12A6, SLC45A3, SDHB, GOLGA2, CRNN, CTBP2, IFIT5, PSMA5, ZNF408, RUSC2, ABCC6, WNT10A, HTRA1, ICAM1, RPS19, GCDH, HMGCS1, RAE1, PHF6, SORCS3, GK, RAB5A, LEF1, TNFRSF1A, AEBP2, ALG13, DNAJB2, PTGER4, HMGB2, SMPD3, NR3C2, TMEM38A, CNOT1, GRAMD1A, TNXB, CORO1C, BMPR1A, MYO1D, LSM10, BBS4, PDK1, CYBA, SKIC2, OMG, FAP, IQGAP1, CPA5, PEX26, EEF1A2, TRIM63, COL11A2, KIF14, LTBP4, APC, BRF1, STRN, MEF2C, LY9, DUT, SASH1, RREB1, GHSR, COX7B, VAC14, ABCD3, TLR3, UGDH, CDYL, EFNA4, PEX6, PHKA2, DNMT1, NOC2L, LONP2, CDC42, EEF2, HIF1A, MCM6, RPLP2, AKAP13, EPHB2, AIRE, RGS4, MRPL54, TRRAP, ZBTB7B, TLR2, COL6A3, CASP3, PIK3CA, BBS2, GDAP2, NR2E1, RNASEH1, PRKAG1, PSMD8, NEK7, E2F1, PDE4B, MUS81, ALK, GPR22, MAP3K14, AP2B1, PTPRM, GBE1, PTDSS1, ADAM21, ALDH18A1, CRB3, DHPS, IKBKB, LYN, CHMP4B, SFRP1, POLM, RBMX, PLEKHA2, SEC23A, CXCL10, NRG1, ECHS1, EAF1, DND1, BCLAF1, MASP1, S100A14, NOS1, COG1, ZDHHC5, RNF8, FGF20, CHFR, SULT1A4, NEK10, OPA3, TNF, FRMD4A, LRP5, IMPDH1, CYP1B1, PSMB9, RPN2, EPS15, HDAC4, TRPC6, GNAI2, PDK4, SYT8, TBCE, GLDN, ZNF205, PAFAH1B1, MYO9B, SLC25A37, EPS15L1, GRIA3, KISS1, SLC4A5, FLT4, COX4I2, ASCL1, LIG4, ZC3H12B, PRX, RARRES2, RGMA, DPYSL2, RBM39, PSMD12, ASAH1, DNASE1, CDC42SE1, IL4, CASP8, ENSA, HEG1, RNF135, SLC35A1, FOXC1, SLC25A1, CRHBP, ARMC2, SMARCC2, TMEM67, NTRK1, DNAJC13, NRK, SLC9A7, SH3GL3, POLR2I, SORT1, KIF5A, MYD88, POLD1, GPR174, EIF4G1, IDH1, C12orf57, MTA1, NKAP, AMIGO1, UBE2N, LIMK1, MMP2, SLC2A5, ANGPT1, CSTF2, DTNA, CFH, GALC, SIPA1L1, DUSP6, ANAPC2, MTNR1B, SKI, NPY1R, DKK1, TPM3, POFUT1, PDCD1, MBD2, CYP27A1, PPP2CB, TRAF7, RPL18, ITPKB, THAP1, ATP6V0B, NPPC, PIGO, FAM20A, HCLS1, MAP3K8, TRIM8, PPARA, NUS1, MAP2, MEIS1, MAG, TMOD1
